Paper: PMC10350077 (part 1 of 6)
Gene lists read by software from the paper's tables and supplementary files (Rummagene). Names were converted to human gene symbols, whatever the organism studied; row order is not kept.

Column: media-7.xlsx-microglia_proteomics_LPS-Gene_Symbol_1
Caption: hundred and fifty-eight proteins were upregulated in the PPM1D+/tr samples, and 254 were downregulated. (**Additional file 7: Table S5**)  Additional file 7: Table S5. LPS treated microglia proteomics, PPM1D+/tr vs controls. Microglia derived from the same iPSC lines as described in the legend of Additional file 5: Table S3 were treated with LPS (see main text). Tab 1 (processing), as described in Additional file 5: Table S3. Tab 2 (microglia proteomics LPS) shows differentially expressed protein arranged by total score in descending order (PPM1D+/tr vs controls) and GO analysis. KEGG pathway analysis for up and downregulated proteins are shown in Tabs 3 and 4, respectively (Microglia LPS Up KEGG; Microglia LPS down KEGG)
Genes (412): AARSD1, ABCD2, ABHD14B, ABHD16A, ACOT11, ACSL3, ACTR1A, ADGRE3, ADGRG5, ADNP, ADPRH, AGA, AGTRAP, AKR1A1, ALG3, AMACR, ANK2, ANKRD17, ANP32B, ANTXR1, AP2B1, AP5Z1, APAF1, APMAP, APOBEC3A, APOC1, APPL1, ARCN1, ARFGAP1, ARFIP1, ARPC1B, ARRDC1, ARSA, ASH2L, ATAD1, ATG4C, ATP2B4, ATP5IF1, ATP5ME, ATP5PB, ATP5PF, AUH, AURKAIP1, BAIAP2, BCL2L13, BID, BLMH, BLOC1S4, BLTP3A, BNIP2, BTF3L4, BYSL, BZW2, C17orf75, C8orf82, CACTIN, CASP3, CASP9, CBR3, CBX5, CCAR2, CCDC38, CCT3, CD99, CDK6, CELF2, CEP170, CFB, CHERP, CHMP2B, CHP1, CISD2, CLPTM1, CLPX, CMAS, CMKLR1, CNOT11, CNOT7, COG2, COG8, COL6A1, COLEC12, COPB1, COPS7A, CORO1A, COX20, CPM, CRYBB1, CSK, CSTF2, CSTF2T, CTSA, CUL4A, CWF19L1, CXCL10, CYP27A1, CYTH4, DDX20, DDX27, DDX59, DECR2, DIDO1, DNAH6, DNAJB12, DNM3, DNPH1, DOK2, DOK3, DPF2, ECHS1, ECSIT, EFHD2, EFTUD2, EIF2B2, EIF4B, ELP3, EMC10, ENGASE, ENOSF1, EPS15L1, EPS8, ERBIN, ERG28, ETHE1, ETNK1, EXOC1, EXOC4, EZR, FAM114A1, FAM162A, FAR1, FBXO2, FES, FGG, FHL3, GBA1, GCDH, GGPS1, GIT1, GNB2, GNPNAT1, GPR84, GRAMD2B, GRB2, GSKIP, GSPT2, HACD3, HAS1, HBZ, HDGFL2, HDLBP, HIBCH, HMGCS1, HNRNPA3, HNRNPD, HNRNPDL, HNRNPK, HNRNPU, HPCAL1, HS1BP3, HSD17B14, HSPBAP1, HSPG2, HSPH1, IBA57, IFI44, IFT25, IMMT, IMPA2, IMPACT, INPP5B, IRF2BPL, KCNK6, KCTD5, KHNYN, L3HYPDH, LACTB2, LAMB2, LAMB4, LAMTOR1, LDHA, LIMS1, LIN28B, LONP1, LPP, LRCH1, LRP1, LRP10, LRRC41, LRRC8C, LSS, LYPLA2, LYSMD2, M6PR, MAN2B1, MAOA, MBOAT7, MBP, MCRIP1, ME2, MERTK, MMAA, MPZL1, MRPL16, MRPL32, MRPL38, MRPL40, MRPL55, MRPS6, MRRF, MSN, MSR1, MTA1, MTAP, MTG1, MTHFD2, MYCBP2, MYH11, NAGA, NAPG, NCKAP1L, NCOR1, NCOR2, NDUFA11, NDUFB5, NDUFB6, NDUFV2, NELFCD, NENF, NFKBIB, NINJ1, NISCH, NMT1, NOP9, NOPCHAP1, NUB1, NUBP2, NUDT16, NUP133, NUP62, NXF1, OSBPL11, OXCT1, P4HA1, PAFAH1B1, PAFAH2, PAK1, PANK4, PAPSS1, PCCB, PDAP1, PDCD11, PDCD1LG2, PDLIM5, PDLIM7, PDS5A, PEA15, PEBP1, PELP1, PEX3, PFDN2, PFKFB3, PFKM, PGLS, PI4KA, PICALM, PLBD2, PLCB3, PNKP, POLD1, POU2F1, PPAT, PPIA, PPIE, PPIL1, PPP2CA, PPP2CB, PPP2R2A, PPP2R5E, PRCC, PRIM1, PRPF18, PRPF39, PSMA6, PSMB5, PSMC4, PSME4, PTGS1, PUS7, PXN, PYGL, QARS1, RAB11A, RAB5IF, RAB7A, RANBP1, RANBP6, RAVER1, RBM33, RBM39, RBM5, REEP4, RICTOR, RIT1, RNASET2, RPL13A, RPL18, RPL26, RPL6, RPS3, RPS9, RSPRY1, RUNX2, S100A11, SAAL1, SART1, SBF1, SCAF8, SDS, SEC61A1, SEC61B, SIAE, SIPA1L1, SIPA1L3, SLC12A9, SLC25A22, SLC25A35, SLC2A13, SLC2A8, SLC43A3, SLC7A8, SLC8A1, SLTM, SMARCA2, SMARCA5, SNRNP200, SNRPE, SNX10, SOD1, SPAG9, SPAST, SPCS1, SPG7, SPRYD7, SPTBN1, SRCAP, SRM, SRSF11, SSBP1, STARD3, STRADA, STX12, STX5, STX8, SULT1C2, SUMF2, SUMO3, SURF4, SYAP1, SYK, SYNE1, TANGO6, TAX1BP3, TBC1D10B, TBC1D4, TBL1XR1, TF, TGFBR1, THAP11, THOC2, THOC5, TIPE2, TLR8, TMEM106A, TMEM230, TMEM259, TMEM268, TMPO, TNFAIP3, TNFSF13B, TNPO3, TOMM22, TOR4A, TPM1, TPST2, TRAPPC12, TREX1, TRPM4, TTC13, TTLL12, TUBG1, TWF2, TXNIP, UBAC1, UBE3A, UBR4, UGP2, UQCC1, UTP14A, VKORC1, VPS13C, WAS, WASF2, WDR3, WDR77, XPNPEP3, YARS1, YWHAG, ZDHHC5, ZDHHC7, ZFPL1, ZW10

Column: media-7.xlsx-Microglia_P_LPS_All_Up_GO-Gene_Symbol
Genes (2441): A2M, AACS, AARS1, AARS2, AASDHPPT, ABAT, ABCA2, ABCB10, ABCB7, ABCC11, ABCC4, ABCD1, ABCD3, ABCE1, ABCF2, ABCF3, ABHD16A, ABR, ABRAXAS2, ABTB2, ACAA1, ACAA2, ACADM, ACADS, ACADVL, ACAP2, ACAT1, ACER3, ACO2, ACOD1, ACOT13, ACOT2, ACOX3, ACP3, ACP5, ACP6, ACSL1, ACSL3, ACSL4, ACSS2, ACTL6A, ACTN3, ACTN4, ACTR10, ACTR1A, ACTR3, ACTR5, ACTR8, ACYP2, ADA2, ADAM15, ADAM19, ADAM28, ADAM9, ADAMDEC1, ADAP2, ADCY7, ADGRE1, ADGRE2, ADGRG1, ADH5, ADISSP, ADK, ADNP, ADO, ADSL, AFDN, AFG2B, AGA, AGFG1, AGL, AGPAT2, AGPS, AGR2, AIDA, AIF1, AK1, AK2, AK3, AKAP1, AKAP11, AKAP13, AKAP8, AKAP9, AKR1B1, ALAS1, ALDH18A1, ALDH1A1, ALDH1L1, ALDH3A2, ALDH6A1, ALDH9A1, ALDOA, ALG1, ALG10, ALG3, ALG8, ALOX5, ALYREF, AMACR, AMDHD2, AMFR, AMOTL1, ANAPC5, ANKAR, ANKLE2, ANKMY2, ANKRD13A, ANKRD22, ANKRD44, ANKRD50, ANP32A, ANPEP, ANTXR1, ANTXR2, ANXA11, ANXA2, ANXA4, ANXA5, ANXA6, AOAH, AOC1, AP1G2, AP1M1, AP1S1, AP2A1, AP2A2, AP2M1, AP2S1, AP3B1, AP3S1, AP4E1, AP5B1, AP5M1, AP5Z1, APAF1, APEH, APEX1, APH1B, APIP, APMAP, APOBEC3B, APOBEC3C, APOBEC3G, APOBR, APOC1, APOE, APOO, APOOL, APPL1, APPL2, APRT, AQR, ARAP1, ARAP2, ARFGAP2, ARFGEF2, ARFIP2, ARHGAP12, ARHGAP25, ARHGAP27, ARHGAP30, ARHGAP45, ARHGEF12, ARHGEF18, ARID3B, ARIH1, ARL1, ARL15, ARL5B, ARL8A, ARMC10, ARMC8, ARPC1A, ARPC4, ARPC5L, ARSB, ASAH1, ASAP1, ASAP2, ASPH, ASPM, ASRGL1, ASXL1, ATAD3A, ATAD3B, ATF1, ATF7IP, ATG12, ATG3, ATG4C, ATG5, ATG7, ATIC, ATOX1, ATP2A3, ATP2B4, ATP4A, ATP5F1A, ATP5F1B, ATP5F1C, ATP5IF1, ATP5ME, ATP5MF, ATP5MJ, ATP5MK, ATP5PB, ATP5PD, ATP5PF, ATP5PO, ATP6AP1, ATP6V0A1, ATP6V0C, ATP6V0D1, ATP6V0D2, ATP6V1B2, ATP6V1G1, ATP8A1, ATPAF1, ATPAF2, ATXN10, AUP1, AVL9, AXL, AZI2, B3GAT3, B4GALT1, BABAM1, BABAM2, BACC1, BAG1, BAG2, BAG5, BAK1, BAZ1A, BAZ1B, BAZ2A, BCAP29, BCAS2, BCAT2, BCKDHB, BCKDK, BCL2A1, BCL2L1, BCLAF1, BCS1L, BDH2, BIN1, BIN3, BKGD, BLMH, BLOC1S1, BLOC1S2, BLOC1S3, BLOC1S4, BLOC1S5, BLTP3A, BLVRA, BLVRB, BOD1L1, BOLA2, BORCS5, BPHL, BPNT1, BPY2, BRI3, BRIX1, BSG, BST1, BTD, BTK, BUB3, BUD31, C11orf98, C17orf75, C1QA, C1QB, C1QC, C3, C3AR1, C6orf120, C9orf72, CAB39, CAB39L, CACUL1, CADM1, CALCOCO2, CALD1, CALHM6, CALM3, CALU, CAMK2D, CANT1, CANX, CAPG, CAPN1, CAPN10, CAPNS1, CAPZA1, CAPZA2, CARD16, CARM1, CARS2, CASP1, CASP3, CASP6, CAST, CBFB, CBLB, CBR1, CBR4, CBX1, CC2D1A, CC2D1B, CCAR1, CCDC127, CCDC185, CCDC22, CCDC38, CCDC47, CCDC50, CCDC6, CCDC85C, CCDC88A, CCDC88B, CCDC93, CCL22, CCL5, CCNK, CCNY, CCR1, CCR6, CCS, CCT6B, CD14, CD163, CD180, CD300LF, CD36, CD38, CD47, CD53, CD59, CD63, CD68, CD70, CD74, CD82, CD83, CD84, CD9, CDC23, CDC42BPA, CDC73, CDIPT, CDK5, CDK7, CDKN1B, CDKN2A, CDKN2AIP, CDS2, CDYL, CENPC, CEP131, CEP164, CEP170, CEPT1, CES1, CFAP20, CFB, CFDP1, CFL1, CFL2, CFLAR, CGNL1, CHAMP1, CHCHD1, CHCHD6, CHCHD7, CHD1L, CHD2, CHD8, CHEK2, CHID1, CHM, CHMP3, CHST14, CHUK, CIAO1, CIAO2B, CIAO3, CIB1, CKAP2L, CKAP5, CLASP2, CLCN7, CLEC4A, CLEC4E, CLEC5A, CLIP2, CLK1, CLN5, CLN6, CLN8, CLNS1A, CLP1, CLPB, CLPP, CLPTM1, CLSTN3, CLTA, CLTB, CLTC, CMC1, CMC2, CMKLR1, CMTM6, CMTR1, CNBP, CNDP2, CNKSR3, CNN2, CNOT1, CNOT11, CNOT3, CNOT6, CNP, CNPY3, CNRIP1, COA6, COG2, COG4, COG5, COL4A3, COL6A1, COLEC12, COLGALT1, COMMD10, COMMD2, COMMD3, COMMD5, COMMD9, COMTD1, COPB2, COPS6, COPS8, COPZ1, COQ5, COQ6, COQ9, CORO1A, CORO2A, CORO7, COX11, COX16, COX5A, COX6B1, COX7A2, COX7C, COXFA4, CPD, CPNE2, CPQ, CPSF1, CPSF2, CPSF6, CPT1C, CPT2, CPTP, CPVL, CRAT, CREG1, CRELD2, CRNKL1, CRTAP, CRTC2, CRTC3, CRYBB1, CRYBG1, CRYZ, CSF2RB, CSK, CSNK2B, CSRP1, CST3, CSTB, CTBS, CTDSP1, CTNNA2, CTNNB1, CTPS2, CTSA, CTSB, CTSC, CTSD, CTSH, CTSK, CTSL, CTSS, CTSZ, CUL4A, CUTA, CWC22, CWF19L1, CXCL11, CXXC1, CXorf38, CYB5A, CYB5B, CYB5R1, CYB5R4, CYBB, CYCS, CYFIP1, CYP20A1, CYP27A1, CYP27B1, CYP2S1, CYTH1, CYTIP, CZIB, DAB2, DAGLB, DAP, DAPK1, DARS2, DBR1, DBT, DCAF1, DCAF13, DCAF8, DCK, DCP1A, DCPH1, DCPS, DCTN1, DCTN2, DCTN3, DCTN6, DDA1, DDB2, DDI2, DDOST, DDT, DDX18, DDX23, DDX24, DDX25, DDX27, DDX39A, DDX3Y, DDX54, DDX6, DDX60L, DECR2, DEGS1, DEK, DELE1, DENND10, DENND4A, DENND4B, DENND4C, DENR, DEPDC1, DEPTOR, DGKI, DGUOK, DHFR, DHRS1, DHRS4, DHRSX, DHX29, DHX36, DHX38, DHX40, DIAPH2, DIMT1, DIP2C, DKC1, DLGAP4, DLST, DMAP1, DNAAF10, DNAAF5, DNAH17, DNAH9, DNAJA3, DNAJA4, DNAJB1, DNAJB11, DNAJB6, DNAJC13, DNAJC5, DNASE2, DNM1L, DNM2, DNPEP, DNPH1, DOCK10, DOK3, DOP1B, DPP10, DPP4, DPP7, DPP9, DRG1, DSC2, DSTN, DTD1, DTNBP1, DTX2, DTX3L, DUSP22, DUSP3, DUSP5, DVL3, DYM, DYNC1I2, DYNC1LI2, DYNLL1, DYNLL2, DYNLT1, DYRK1A, DYSF, EARS2, ECHDC1, ECI1, EDC4, EEA1, EEF1B2, EEFSEC, EFL1, EFR3A, EHD3, EHD4, EI24, EIF2S2, EIF3A, EIF3B, EIF3C, EIF3D, EIF3F, EIF3H, EIF3L, EIF4A2, EIF4EBP2, EIF5B, EIPR1, ELAVL1, ELMO2, ELMOD2, ELOC, ELP2, ELP5, EMC2, EMC3, EMC4, EMC6, EMC7, EML2, EML3, EMSY, ENO1, ENO2, ENOPH1, ENSA, ENTPD1, ENY2, EOGT, EP300, EPB41, EPB41L3, EPG5, EPHX1, EPM2AIP1, EPRS1, EPS15, EPS15L1, EPSTI1, ERAP1, ERCC2, ERGIC1, ERLIN2, ESYT1, ESYT2, ETFB, ETNK1, ETV3, ETV6, EWSR1, EXD2, EXOC3, EXOC8, EXOSC1, EXOSC10, EXOSC3, EXOSC7, EXOSC8, EXOSC9, F8A1, FABP3, FABP5, FADD, FAF1, FAH, FAM120B, FAM162A, FAM177A1, FAM91A1, FARP1, FARSA, FARSB, FASTKD5, FBL, FBLL1, FBP1, FBXO4, FBXO46, FBXW11, FCER1A, FCER1G, FCGRT, FDPS, FDX1, FDX2, FDXR, FERMT3, FGB, FGG, FH, FIBP, FILIP1L, FIS1, FKBP1B, FKBP3, FKBP4, FKBP5, FKBP8, FLCN, FLNA, FLNC, FMNL3, FMR1, FN3K, FNDC3A, FNDC3B, FNTA, FNTB, FOXK1, FOXO3, FPGT, FPR1, FRG1, FRK, FRMD8, FRYL, FSCN1, FSIP2, FTH1, FTL, FUBP1, FUCA1, FUT6, FUT8, FXR2, FZR1, G6PD, GAA, GABPA, GAL3ST4, GALC, GALE, GALM, GALNS, GANC, GAPDH, GAPVD1, GAS6, GAS7, GATC, GATM, GBA1, GBP1, GBP2, GBP4, GCC1, GCDH, GCH1, GCHFR, GDAP2, GDI1, GEMIN5, GEMIN6, GFM1, GFM2, GGA2, GGACT, GGH, GGPS1, GHDC, GHITM, GIGYF2, GIMAP1, GIMAP4, GIMAP5, GIMAP6, GINS4, GIT2, GK, GLB1, GLG1, GLMP, GLOD4, GLRX5, GLS, GLS2, GLTP, GLUD1, GM2A, GMFG, GMPR2, GMPS, GNA13, GNAI1, GNAI2, GNAI3, GNAT3, GNB1, GNB2, GNB4, GNL1, GNL3, GNPDA1, GNPDA2, GNPTAB, GNPTG, GOLM2, GOLPH3, GOLPH3L, GORASP2, GOSR2, GOT1, GPAA1, GPCPD1, GPD1, GPD1L, GPHN, GPHRB, GPKOW, GPN3, GPNMB, GPR183, GPRC5C, GPSM3, GPX1, GPX4, GPX8, GRAMD1A, GRAMD4, GRK3, GRK6, GRN, GRSF1, GRWD1, GSDME, GSPT1, GSR, GSTM1, GSTO1, GSTP1, GSTT1, GSTT2B, GSTZ1, GTF2H2, GTF2I, GTF3C4, GTPBP1, GTPBP10, GTPBP6, GUSB, GYG1, H1-0, H1-10, H1-2, H1-3, H1-4, H2AC18, H2AC6, H2AX, H2BC12, H2BC26, H3-3A, H3-7, H3C1, H3C13, H4C1, HACD2, HACD3, HADH, HADHB, HAT1, HAUS4, HAVCR2, HBA1, HBZ, HDAC1, HDAC2, HDAC6, HDHD2, HDHD3, HEATR1, HEATR3, HEBP1, HECA, HELZ, HEXA, HEXB, HIBCH, HIGD1A, HINT2, HIP1, HIRA, HK2, HK3, HLA-A, HLA-DQB2, HLA-E, HLA-F, HLA-G, HLCS, HMG20A, HMGB3, HMOX1, HNMT, HNRNPA1, HNRNPAB, HNRNPD, HNRNPDL, HNRNPH1, HNRNPL, HNRNPLL, HNRNPR, HOOK3, HPCAL1, HPGDS, HPS3, HPS6, HPSE, HSD17B11, HSD17B12, HSD17B14, HSD17B8, HSDL1, HSP90AA1, HSP90B1, HSPA12A, HSPA13, HSPA1B, HSPA1L, HSPA4, HSPB1, HSPD1, HSPE1, HSPG2, HTATSF1, HTRA1, HTRA2, HYPK, ICAM3, IDH1, IDH3A, IDI1, IDUA, IFI16, IFI27, IFI30, IFI44, IFIT1, IFIT3, IFIT5, IFITM1, IFT27, IGF2BP2, IGF2BP3, IGF2R, IGLL5, IGSF6, IKBKB, IKBKG, IL17A, IL18R1, IL1A, IL34, IL3RA, ILF2, ILF3, ILK, ILKAP, IMMT, IMP3, IMP4, IMPA1, INF2, INPP5K, INTS5, IPO4, IPO8, IPO9, IQGAP1, IRAG2, IRAK1, IRF2BP2, IRF3, IRF4, IRF5, IRF7, IRF9, ISCU, ISG15, ISY1, ITGA3, ITGA5, ITGA6, ITGB5, ITGB7, ITGB8, ITPA, ITPK1, ITPRID2, IVD, IWS1, JAK3, JAKMIP2, JMJD6, JPT2, JUNB, KAT7, KCNAB1, KCNAB2, KCNK6, KCTD12, KCTD13, KCTD16, KCTD21, KDELR2, KDM1A, KDM2B, KEAP1, KGD4, KIAA0930, KIAA1143, KIAA2013, KIF13B, KIF21A, KIF21B, KIF4A, KIFBP, KLC2, KLF16, KLHL11, KMO, KPNA3, KPNA7, KRAS, KRT1, KRT10, KRT19, KRT2, KRT4, KRT71, KRT74, KRT79, KRT9, KXD1, KYAT1, L2HGDH, L3HYPDH, LAMA1, LAMB1, LAMB2, LAMB4, LAMC1, LAMP1, LAMP2, LAMTOR4, LARP1, LARP4B, LARS1, LCMT1, LDHAL6B, LEMD2, LENG8, LGALS1, LGALS3, LGALS8, LGALS9, LGALSL, LGMN, LHPP, LIG3, LIG4, LILRA6, LILRB3, LIMK2, LIMS1, LIN28B, LIPA, LLPH, LMAN1, LMBRD1, LMF2, LNPK, LONP1, LPAR5, LPCAT1, LPCAT2, LPCAT3, LPGAT1, LPXN, LRMDA, LRP1, LRPAP1, LRRC14, LRRC25, LRRC45, LRRC57, LRRC8C, LRRC8D, LRRC9, LRRFIP2, LRRK1, LRSAM1, LSM14A, LSM14B, LSM2, LSM7, LSM8, LSP1, LSS, LUC7L2, LUZP1, LYN, LYPLA2, LZIC, M6PR, MACROD1, MACROH2A2, MADD, MAGED2, MAK16, MAN1A2, MAN2B1, MAN2C1, MANBA, MAOB, MAP1S, MAP2K2, MAP3K2, MAP3K21, MAP3K4, MAP4K2, MAP7, MAPK13, MAPK14, MAPK3, MAPK9, MAPKAP1, MAPKAPK2, MAPRE1, MARCHF5, MARCKS, MARCKSL1, MARK3, MARK4, MAST3, MAT1A, MAT2B, MAX, MB, MBOAT7, MCC, MCCC1, MCCC2, MCEMP1, MCM4, MCM6, MCOLN1, MCU, MDC1, MDH2, ME2, MEAF6, MEAK7, MED14, MED18, MED23, MEF2C, MEF2D, MEFV, MERTK, MESD, METAP2, METTL1, METTL13, METTL9, MFAP1, MFN1, MFN2, MFSD1, MFSD12, MFSD8, MGAT1, MGLL, MGST3, MIA2, MICALL1, MICOS13, MIEN1, MIF, MINK1, MKI67, MKNK1, MKRN2, MMP14, MMS19, MNDA, MOB1B, MOB4, MOGS, MORF4L1, MOV10, MPC2, MPEG1, MPG, MPHOSPH8, MPP1, MPST, MRC1, MRC2, MROH1, MRPL1, MRPL11, MRPL12, MRPL13, MRPL16, MRPL17, MRPL19, MRPL2, MRPL23, MRPL24, MRPL3, MRPL32, MRPL33, MRPL39, MRPL41, MRPL43, MRPL50, MRPL52, MRPL57, MRPL9, MRPS11, MRPS12, MRPS16, MRPS18A, MRPS18B, MRPS2, MRPS23, MRPS24, MRPS28, MRPS30, MRPS33, MRPS34, MRPS35, MRPS5, MSANTD4, MSI2, MSR1, MSTO1, MT-ATP6, MT-CO3, MT-ND4, MT-ND6, MT2A, MTCH2, MTHFD2, MTHFS, MTMR10, MTMR9, MTOR, MTR, MTX2, MVB12A, MVK, MYD88, MYDGF, MYEF2, MYG1, MYH14, MYO18A, MYO1C, MYO1E, MYO5A, MYO7A, N4BP1, NAA25, NAA50, NAA80, NAAA, NABP1, NAE1, NAGA, NAGK, NAGLU, NAMPT, NAP1L1, NAPA, NAPRT, NARS1, NAXD, NAXE, NBN, NCDN, NCEH1, NCF4, NCOA1, NCOA4, NCOA7, NDE1, NDST4, NDUFA2, NDUFA6, NDUFA7, NDUFA9, NDUFAF5, NDUFAF7, NDUFB1, NDUFB10, NDUFB11, NDUFB3, NDUFB4, NDUFB8, NDUFC2, NDUFS4, NDUFS8, NDUFV3, NECTIN2, NEK5, NEK6, NEK9, NELFB, NELFE, NEMF, NENF, NEU1, NEURL3, NFATC2, NFKBIE, NFX1, NHERF1, NHLRC3, NIBAN1, NID1, NIF3L1, NINJ1, NIP7, NIPSNAP1, NIPSNAP2, NIPSNAP3A, NISCH, NIT1, NKAP, NME3, NME6, NMI, NMRAL1, NMRK1, NNMT, NOAZFP, NOC4L, NOL11, NOL6, NOL7, NOLC1, NOP56, NOX1, NPC1, NPC2, NPL, NPM1, NQO1, NQO2, NR2C2AP, NR4A3, NRAS, NRDC, NRF1, NRP1, NSL1, NSUN3, NT5DC2, NTPCR, NUCB2, NUDCD2, NUDT14, NUDT16L1, NUDT18, NUDT21, NUDT3, NUDT4, NUDT5, NUDT9, NUP107, NUP133, NUP153, NUP58, NUP88, NUP98, NXF1, NXN, OAS1, OAT, OCIAD1, OGA, OGFR, OGT, OLA1, OLFML2A, OLFML3, OPA1, OPLAH, OR1M1, OSBP, OSBP2, OSBPL8, OSGEP, OSTF1, OTUD1, OVCA2, OXCT1, OXSM, P2RX4, P3H1, PACS2, PADI2, PAF1, PAFAH1B2, PAFAH2, PAICS, PAIP1, PAK1, PAK1IP1, PALLD, PALM2AKAP2, PANK4, PAPOLA, PAPSS1, PAPSS2, PARK7, PARP12, PARP14, PARP2, PARP4, PARP9, PARS2, PAXBP1, PCBD2, PCBP2, PCDH8, PCID2, PCK2, PCM1, PCYT2, PDCD10, PDCD11, PDCD4, PDCD6IP, PDCL, PDE6D, PDIA4, PDIA5, PDIA6, PDXDC1, PDXP, PEBP1, PEF1, PELI1, PELO, PER2, PET100, PEX11B, PEX16, PFAS, PFDN2, PFKFB2, PFKFB3, PFKM, PFN1, PGAM1, PGRMC1, PHB1, PHETA1, PHF5A, PHF6, PHGDH, PHKA2, PHKG2, PHRF1, PHYKPL, PI4K2A, PI4K2B, PI4KB, PIEZO1, PIGA, PIGK, PIGN, PIGT, PIK3C3, PIK3CD, PIK3R1, PIK3R5, PIN1, PIN4, PIP4P1, PIP5K1C, PIR, PITHD1, PITPNA, PKIB, PKN1, PLA2G15, PLA2G4A, PLA2G7, PLBD1, PLBD2, PLCB2, PLCH1, PLCL2, PLD1, PLD3, PLD4, PLEKHF1, PLEKHO1, PLEKHO2, PLGRKT, PLIN2, PLOD1, PLPBP, PLRG1, PLS3, PLXDC2, PLXNA1, PLXNB2, PMM2, PNISR, PNKD, PNKP, PNN, PNP, PNPLA6, PNPO, POGK, POGLUT1, POGZ, POLA1, POLA2, POLB, POLDIP2, POLR1C, POLR2B, POLR2H, POLR2K, POR, PPA1, PPA2, PPAT, PPCDC, PPFIBP2, PPHLN1, PPIB, PPIE, PPIF, PPIG, PPIL1, PPIL2, PPIP5K2, PPM1F, PPM1L, PPP1CB, PPP1R10, PPP1R18, PPP2CA, PPP2CB, PPP2R2A, PPP2R2D, PPP2R5A, PPP2R5B, PPP3CB, PPP4C, PPP6C, PPP6R2, PPP6R3, PPT1, PRAF2, PRAG1, PRCC, PRCP, PRDX2, PRDX3, PRDX4, PREB, PRIM1, PRIM2, PRKAG1, PRKAR1A, PRKAR2A, PRKAR2B, PRKCD, PRKCSH, PRKD2, PRMT5, PRNP, PROCR, PROX1, PRPF38B, PRPF39, PRPS1, PRPSAP1, PRPSAP2, PRSS1, PRUNE1, PSAP, PSAT1, PSD4, PSMA2, PSMA5, PSMA6, PSMB10, PSMB3, PSMB5, PSMB6, PSMB7, PSMB8, PSMC1, PSMC4, PSMC5, PSMD11, PSMD12, PSMD13, PSMD14, PSMD2, PSMD4, PSMD7, PSMD8, PSMD9, PSME2, PSME3, PSMF1, PSMG1, PSMG3, PTCD3, PTEN, PTER, PTGES2, PTGES3, PTGFRN, PTGR1, PTGR2, PTGR3, PTGS2, PTK2B, PTMA, PTP4A1, PTP4A2, PTPA, PTPN11, PTPN18, PTPN2, PTPN23, PTPN7, PTPRO, PTRHD1, PUDP, PURB, PWP2, PXDN, PXN, PYCARD, PYCR2, PYGL, PYGM, QKI, QNG1, QTRT2, RAB11A, RAB11B, RAB11FIP1, RAB11FIP3, RAB13, RAB14, RAB15, RAB18, RAB1B, RAB24, RAB2A, RAB2B, RAB32, RAB34, RAB35, RAB3GAP1, RAB3GAP2, RAB4B, RAB5A, RAB7A, RAB9A, RABEP1, RABEP2, RABGAP1L, RABGGTA, RABGGTB, RABIF, RAC2, RAD21, RALA, RALBP1, RALGAPA2, RAN, RANBP3, RANBP6, RANBP9, RAP1A, RAP1GDS1, RAP2B, RAP2C, RARS1, RASA2, RASAL1, RASAL2, RASAL3, RASSF5, RAVER1, RBBP9, RBCK1, RBKS, RBM10, RBM12B, RBM19, RBM39, RBM46, RBM5, RBM6, RBM8A, RBMX, RBP1, RCBTB2, RCL1, RCSD1, RDH13, RDX, RELA, RER1, RETSAT, REXO2, RFT1, RGS1, RGS18, RHOC, RHOG, RHOT1, RHOT2, RIDA, RILPL2, RIMOC1, RIN3, RIOX1, RIPK2, RIPOR3, RMC1, RMND1, RNASE6, RNASEH2C, RNASEL, RNASET2, RND3, RNF135, RNF14, RNF166, RNF170, RNF20, RNF213, RNF40, RNF7, RNGTT, ROCK2, RPA1, RPE, RPL10A, RPL11, RPL12, RPL23A, RPL27, RPL27A, RPL28, RPL30, RPL31, RPL34, RPL35A, RPL36A, RPL37A, RPL7L1, RPLP2, RPN1, RPP30, RPRD1B, RPS11, RPS14, RPS17, RPS18, RPS20, RPS21, RPS27A, RPS28, RPS3A, RPS5, RPS6, RPS7, RPS9, RPSA, RPTOR, RRM1, RRP12, RRP8, RRS1, RSAD2, RSPRY1, RSU1, RTCB, RTN2, RTN3, RTN4IP1, RTP4, RTRAF, RUBCN, RUFY1, RUFY3, RUNX1, RUNX2, RUSF1, RUVBL1, RWDD1, S100A11, S100A8, S100A9, SAFB, SAFB2, SAMD9L, SAMM50, SAMSN1, SAP130, SAP18, SAP30BP, SARAF, SASH1, SAT2, SCAMP2, SCAMP4, SCARB1, SCARB2, SCIMP, SCN9A, SCO2, SCPEP1, SCYL2, SDE2, SDHA, SDHB, SDK2, SDS, SDSL, SEC11C, SEC13, SEC16A, SEC23B, SEC23IP, SEC24A, SEC24B, SEC24C, SEC24D, SEC61G, SEC62, SEH1L, SEL1L, SELENOI, SELENOS, SELENOT, SEMA4A, SEPHS1, SEPHS2, SEPTIN6, SERBP1, SERINC1, SERPINB6, SERPINB8, SERPINH1, SET, SF1, SF3B2, SF3B3, SFT2D2, SFXN2, SFXN4, SGPL1, SGPP1, SH3BGRL, SH3GL1, SH3PXD2B, SHARPIN, SHC1, SHFL, SHMT2, SHOC2, SIAE, SIGLEC7, SIGLEC9, SIGMAR1, SIPA1, SIRT2, SIRT5, SKAP2, SKIC3, SKIC8, SKP1, SLAMF8, SLC11A1, SLC12A9, SLC15A3, SLC1A3, SLC1A5, SLC25A13, SLC25A19, SLC25A22, SLC25A23, SLC25A24, SLC25A35, SLC25A36, SLC27A1, SLC27A3, SLC27A4, SLC29A3, SLC2A13, SLC2A8, SLC30A1, SLC30A7, SLC35A1, SLC35A4, SLC35F6, SLC36A1, SLC37A2, SLC38A10, SLC39A11, SLC39A7, SLC39A8, SLC41A3, SLC43A2, SLC44A1, SLC46A1, SLC49A4, SLC4A1AP, SLC67A1, SLC75A1, SLC7A7, SLC7A8, SLC8A1, SLC8B1, SLCO2B1, SLFN11, SLK, SMARCA4, SMARCA5, SMARCAD1, SMC1A, SMC3, SMCR8, SMPD2, SMS, SMUG1, SMYD3, SMYD5, SNAI3, SNAPIN, SNF8, SNRNP27, SNRPA1, SNRPB2, SNRPC, SNRPD1, SNRPD3, SNX10, SNX12, SNX2, SNX6, SNX7, SNX9, SOD1, SORD, SOWAHD, SP1, SP110, SP3, SPAG7, SPART, SPATS2L, SPCS3, SPG11, SPI1, SPINT1, SPINT2, SPNS1, SPP1, SPPL2A, SPR, SPRYD4, SPTAN1, SPTBN1, SPTLC1, SQOR, SRBD1, SRP19, SRP54, SRP72, SRR, SRRM1, SRSF1, SRSF10, SRSF2, SRSF4, SRSF6, SRSF7, SRSF9, SSBP1, SSR1, ST13, ST6GAL1, ST8SIA6, STAG2, STAM, STAMBP, STARD3, STARD7, STAT2, STAT5B, STAT6, STAU2, STEEP1, STIM1, STIP1, STK10, STK11, STK11IP, STK17A, STK24, STK25, STK26, STMN2, STOM, STOML2, STRBP, STRN, STRN3, STRN4, STUB1, STX12, STX4, STXBP3, SUB1, SUCLG1, SUGP1, SULT1A1, SUMF1, SUMO2, SUN2, SUPT16H, SUPT6H, SURF1, SUZ12, SVBP, SWAP70, SYK, SYNC, SYNCRIP, SYNGR2, SYNJ1, SYTL1, SYVN1, TAB2, TACO1, TAF15, TAF4B, TAF5, TAF7, TALDO1, TAMM41, TANC2, TANGO2, TANGO6, TAPBPL, TARBP2, TARS1, TARS2, TARS3, TATDN1, TBC1D10C, TBC1D2, TBC1D24, TBC1D5, TBC1D7, TBC1D8, TBC1D8B, TBC1D9B, TBCA, TBCC, TBL2, TBXAS1, TCEA1, TCERG1, TCIRG1, TCOF1, TCP1, TCP11L1, TDP1, TDP2, TDRD7, TECPR1, TEP1, TERF2IP, TESC, TEX264, TF, TFB2M, TFCP2, TFCP2L1, TFG, TFIP11, TFR2, TGFBI, TGM2, THBS1, THOC1, THOC2, THOC7, THOP1, THYN1, TIAL1, TIAM1, TIMM10, TIMM13, TIMM21, TIMM23, TIMM29, TIMM9, TIPE3, TKT, TLR6, TLR8, TM7SF2, TMA16, TMED10, TMED2, TMED3, TMED7, TMEM106A, TMEM109, TMEM120A, TMEM127, TMEM128, TMEM160, TMEM163, TMEM165, TMEM175, TMEM192, TMEM205, TMEM243, TMEM245, TMEM256, TMEM268, TMEM33, TMEM35B, TMEM43, TMEM68, TMEM70, TMEM9B, TMOD3, TMPO, TMSB10, TMSB4X, TNFAIP3, TNFAIP6, TNFAIP8, TNFRSF1B, TNFSF10, TNFSF13B, TNIP3, TNRC6B, TNS3, TOE1, TOLLIP, TOMM20, TOMM7, TOP1, TOP2B, TOR1AIP2, TOR1B, TOX2, TOX4, TP53BP1, TP53BP2, TPD52L2, TPI1, TPK1, TPM1, TPM2, TPM3, TPM4, TPMT, TPP1, TPP2, TPRKB, TPRN, TPT1, TRA2B, TRAF6, TRAP1, TRAPPC14, TRAPPC2L, TRAPPC3, TRAPPC4, TRAPPC5, TRAPPC8, TREM2, TRIM21, TRIM22, TRIM23, TRIM32, TRIM33, TRIM36, TRIM4, TRIM65, TRIM72, TRIO, TRIP10, TRIP11, TRIP4, TRMT112, TRMT1L, TRNT1, TRPM2, TRPV2, TRPV4, TSC22D2, TSG101, TSLIG1, TSLIG3B, TSNAX, TSPAN13, TSPAN15, TSPO, TSR2, TSSC4, TTC1, TTC14, TTC16, TTC3, TTC38, TTC4, TTC5, TTC9C, TTN, TUBA4B, TUBB2A, TUBB4A, TUBB6, TUBGCP3, TUBGCP4, TXK, TXLNA, TXN, TXNDC12, TXNDC5, TXNL1, TYK2, TYMS, U2AF1, U2AF2, UAP1L1, UBA3, UBA52, UBA7, UBAC1, UBAP2L, UBASH3B, UBE2D2, UBE2E1, UBE2E2, UBE2F, UBE2H, UBE2I, UBE2L6, UBE2M, UBE2O, UBE2Q1, UBE3A, UBE4A, UBE4B, UBL5, UBP1, UBQLN2, UBXN6, UBXN7, UCHL5, UEVLD, UFC1, UFL1, UGCG, UGDH, UGP2, UNC119, UNC13D, UNC45A, UNC93B1, UNK, UPF3B, UQCC1, UQCC2, UQCR10, UQCRB, UQCRC1, UQCRH, UROD, USP15, USP19, USP25, USP39, USP46, USP47, USP7, UTP18, UTS2, UVRAG, VAC14, VAMP7, VAPA, VAPB, VASH1, VAT1, VAV2, VCP, VDAC1, VDAC2, VEZF1, VIRMA, VKORC1, VKORC1L1, VMA12, VMP1, VPS13C, VPS26A, VPS26B, VPS29, VPS35, VPS41, VRK2, VSIR, VTA1, WAPL, WARS1, WASF2, WASHC2C, WASHC4, WDPCP, WDR1, WDR11, WDR33, WDR37, WDR45, WDR45B, WDR55, WDR6, WDR7, WDR74, WDR75, WFS1, WTAP, XPC, XPNPEP3, XPO1, XPO5, XPO6, XPO7, XRCC4, XRCC6, YARS2, YBEY, YDJC, YEATS4, YIF1B, YIPF3, YIPF4, YME1L1, YTHDC2, YTHDF1, YTHDF2, YWHAB, YWHAH, YWHAQ, YWHAZ, ZBED1, ZBTB33, ZC3H12A, ZC3H12D, ZC3H18, ZC3H7A, ZC3HAV1L, ZCCHC8, ZDHHC17, ZDHHC3, ZDHHC5, ZEB2, ZFHX4, ZFP36L1, ZFP91, ZFYVE16, ZFYVE26, ZKSCAN2, ZMIZ1, ZMPSTE24, ZNF24, ZNF551, ZNF638, ZNF66, ZNF687, ZNF808, ZNRF2
